Gene lists read by software from the paper's tables and supplementary files (Rummagene). Names were converted to human gene symbols, whatever the organism studied; row order is not kept.

Genes (161): PPP3CA, PPARA, LDHB, ITPR1, PRKACA, SLC2A2, CREB1, IL6, GNB2, PPP3R1, CREB3L4, CCNA2, SIK2, PRKAR1A, PPP3CC, PHKG1, GNAS, PDHB, SERPINE1, CPT1C, G6PC2, AQP2, LDHAL6A, CREB3L2, PGAM1, GCGR, HMGCS2, GHRH, RPS6KB1, PRKAA1, CALML3, LDHAL6B, ITPR3, PRKAG2, GNG2, ADCY8, CREB5, GNG11, LDHA, QDPR, PGAM4, ADCYAP1, CALM1, CAMK2D, GLP2R, ADCY2, GYS1, ACACA, PRKAB1, GNB3, GCK, CAMK2B, SLC2A1, GNG3, GNG4, PRKAG3, ISL1, PHKG2, SREBF1, LDLR, PDHA1, GNG8, G6PC1, GNAQ, AKT3, CREBBP, STK11, PGAM2, PRKACB, FBP1, PAX6, PPP4R3A, PCK2, PPP4R3B, GCG, CPT1A, GYS2, GNG7, PPP4C, PHKB, CRY1, ADCY7, CALML4, CALM2, EP300, ITPR2, PRMT1, CREB3, FGF21, GNG5, ASL, SYT7, ADCY4, PCK1, GNG10, G6PC3, NUCB2, PFKFB1, PPP3CB, PKM, MT-CYB, PPARGC1A, PLCB4, PHKA1, PLCB3, ADCY1, PPP3R2, PASK, CRH, PLCB1, CREB3L3, CPS1, PRKAB2, GNG13, CYC1, ACACB, PYGM, LEP, SIRT1, CALML5, CAMK2G, PFKL, CALML6, CRTC2, VIP, PRKAR2B, CAMK2A, PRKACG, CARTPT, PLCB2, LDHC, ADCY6, SIK1, GNB1, CREB3L1, GNG12, PYGB, PRKAR2A, PRKAA2, ARG1, PDHA2, CDO1, GIP, ATF4, CALM3, FOXO1, PRKAR1B, PYGL, AKT2, GNB4, PDE3B, ADCY5, ASS1, CPT1B, PHKA2, ATF2, IRS1, ADCY3, ADCY9, PRKAG1, GLP1R
Column: 41598_2020_58845_MOESM2_ESM.xlsx-Glucagon-AKT1
Caption: Supplementary Dataset 1

Genes (178): SLC8A2, PDGFRB, PRKACA, EGFR, PPP3CC, P2RX4, EDNRB, CACNA1G, CALM2, HRH1, CCKAR, PHKA2, PHKG1, CALML6, ATP2B3, SLC25A4, ATP2A1, ITPR3, PLCD4, ORAI2, EDNRA, CYSLTR2, CALML5, ADCY1, AVPR1A, PTGFR, PDE1A, PLCG1, CHRM1, ADRB1, CAMK2A, P2RX3, CAMK2D, ADORA2B, ITPKA, OXTR, LHCGR, CHRNA7, HTR7, PLCB3, ITPKC, GNA15, PPP3R1, PRKCB, CACNA1A, ITPR1, GRPR, BDKRB2, GRIN2C, SLC25A31, TNNC1, NOS2, CACNA1F, CD38, NTSR1, CYSLTR1, TACR2, GNA14, ORAI1, TACR3, STIM1, GRIN2D, CAMK4, STIM2, SLC8A3, TRHR, HTR2C, MYLK, HTR6, CCKBR, DRD5, HRH2, CHRM2, HTR2A, CAMK2G, CHRM3, DRD1, SLC25A6, ADRA1A, MYLK4, HTR5A, PTAFR, GNAS, AGTR1, RYR1, VDAC1, RYR3, GRIN1, PPP3CA, AVPR1B, HTR4, PLCD1, ADCY9, CACNA1H, CACNA1C, ADCY7, PRKACG, ATP2A2, PPP3R2, SPHK1, RYR2, PLCE1, ERBB2, GRM5, GNA11, ADRB2, PTK2B, PLCZ1, GRIN2A, LTB4R2, ADCY4, P2RX6, PDE1C, PDE1B, ADRA1B, CACNA1B, PHKG2, CACNA1E, CALM1, PLCG2, ADCY2, PLCB1, TBXA2R, ADCY3, PLCB2, PLCD3, ITPKB, VDAC2, CACNA1S, SLC25A5, CACNA1D, PLN, CHRM5, P2RX1, TACR1, PHKA1, ADRA1D, P2RX7, GNAQ, ATP2A3, PRKCA, MYLK2, GRM1, ORAI3, PDGFRA, ATP2B2, ATP2B4, CAMK2B, BDKRB1, GNAL, PPP3CB, ERBB3, NOS3, MYLK3, CALM3, F2R, PTGER1, ERBB4, ADRB3, ADORA2A, P2RX5, SPHK2, PRKCG, ADCY8, ATP2B1, ITPR2, HTR2B, VDAC3, CACNA1I, PPIF, PTGER3, TNNC2, PHKB, NOS1, PRKACB, CALML3, PLCB4, P2RX2
Column: 41598_2020_58845_MOESM2_ESM.xlsx-Calcium-SLC8A1
Caption: Supplementary Dataset 1

Genes (238): THRSP, LPIN2, AWAT2, GPD2, PRKAB2, ACAT1, ACAD10, AGMO, NCOA6, DECR1, CBR4, MED6, PPARG, NCOR2, ABCA1, FHL2, ANGPTL4, MMUT, ELOVL7, TNFRSF21, GPD1L, PPARD, HELZ2, PNPLA4, MED21, PLIN3, AGPAT1, MOGAT1, BMAL1, PPT1, CYP7A1, NFYB, MED26, ACACA, PCCB, HADH, AGPAT3, SIN3B, DGAT1, MOGAT3, MED15, ACSF3, HACD2, GPAM, DECR2, ACOX1, HMGCR, TEAD2, MED18, ACSBG1, ACSL1, CD36, RXRA, APOA2, FADS1, PPARGC1A, MED17, ACADVL, GPAT2, ELOVL3, HDAC3, MTF1, CCN2, GPD1, ESRRA, MED1, APOA1, TBL1XR1, ACSL5, NFYC, PRKAG2, AGPAT5, ACBD7, CCNC, MED19, AGK, CHD9, ACSF2, HSD17B3, PRKAA2, GK, NCOA1, PEX11A, ACOT2, AACS, MED14, TEAD3, CPT1A, ACADM, ACOT6, CYP1A1, PPARA, HACD3, SLC27A1, LPIN3, ACSM3, ALAS1, LPIN1, TECR, OLAH, PPARGC1B, ACADS, GPAT3, HSD17B8, TEAD1, ACLY, SCD5, CPT2, LPCAT4, BDH2, EP300, MCAT, GK2, HSD17B12, RORA, FDFT1, MED31, MED30, FABP1, ME1, CDK19, MED7, TGS1, MED9, GK3, MED23, SCD, ACBD6, NCOR1, MED13, AGT, ECI1, THEM4, DGAT2, TRIB3, MED11, PCTP, MED4, AGPAT2, MED8, SP1, CDK8, LPCAT1, MED22, ACSL3, YAP1, NCOA2, ACOT9, ELOVL1, HMGCLL1, MID1IP1, MOGAT2, OXCT1, ACSL6, MED10, ACOT13, ELOVL5, ACSL4, G0S2, ABCB4, MED12, ACSBG2, GLIPR1, MED29, TECRL, HADHA, NPAS2, FASN, THEM5, ELOVL6, HACD4, ACACB, SREBF1, MMAA, ACOT7, HMGCS2, SIN3A, CREBBP, NCOA3, NR1H4, NFYA, NR1D1, HADHB, CPT1B, ACAA2, TXNRD1, MED24, RGL1, SMARCD3, MED16, SREBF2, ACSS3, HMGCL, ANKRD1, MED13L, DBI, CARM1, ELOVL4, TEAD4, PCCA, MED20, SULT2A1, SLC25A1, MED25, TIAM2, UGT1A9, GPAT4, ACOT1, SLC25A20, THRAP3, PPT2, GRHL1, PNPLA5, MED27, HACD1, ACADL, AGPAT4, MCEE, MED28, ELOVL2, TBL1X, ACAD11, CLOCK, BDH1, ACOT4, SLC27A3, ACOT12, APOA5, ACSM6, ACOT11, ECHS1, PLIN2, LCLAT1, CYP4A11, ACOT8, HMGCS1, NRF1, WWTR1
Column: 41598_2020_58845_MOESM2_ESM.xlsx-Fatty_Acid-NDUFAB1
Caption: Supplementary Dataset 1

Genes (81): SIRT1, PPARD, FFAR1, HIF1A, TRH, NNAT, OGA, IRS2, GHRL, TARDBP, PSMD9, TRPM2, NKX6-1, GLUD1, PRKN, TCF7L2, C2CD2L, MYRIP, GPR27, GPR68, PLA2G6, AACS, PDX1, CASR, GLP1R, GLRX, ATG7, GJA1, NR0B2, SOX4, VSNL1, CAPN10, TRPA1, PTBP1, GK, PRKCE, INS, PFKM, PFKFB2, CFTR, GLUL, C1QTNF12, ARRB1, ABAT, BAD, SNAP25, PCK2, DOC2B, ISL1, STX4, CD38, UCN3, MCU, NLGN2, NCOA6, GIP, CRH, GPER1, RFX6, JAK2, GCK, MPC2, GPR39, GCG, NR1H4, OXCT1, SRI, SLC30A8, GHRH, CLTRN, TRPM4, GIPR, ANO1, KIF5B, PHPT1, BLK, SERP1, SIRT3, GPLD1, PPP3CB, LEPR
Column: 41598_2020_58845_MOESM2_ESM.xlsx-Upregulating_insulin-RBP4
Caption: Supplementary Dataset 1

Genes (50): NDUFAF2, SYTL4, HMGCR, DRD2, ABCC8, GHSR, PIM3, PDE1C, CRHR2, KCNB1, UCP2, MIDN, ADRA2A, PDE3B, UTS2, MAP4K4, KCNJ11, PTPN11, NPFF, HADH, RPTOR, BMP8A, ENY2, CHGA, PRKN, HDAC1, NOS1, PTGER3, ACVR1C, PFKL, SFRP1, INHBB, SLC25A19, IRS1, FKBP1B, REST, PSMD9, SIRT4, KCNQ1, MTNR1B, PDE8B, STXBP5L, IGF1, FAM3D, PPP3CA, VSNL1, GHR, MTNR1A, GHRL, PDE4C
Column: 41598_2020_58845_MOESM2_ESM.xlsx-Downregulating_insulin-SREBF1
Caption: Supplementary Dataset 1

Genes (95): PLA2G12B, CLCA1, CD38, ADCY2, GNAS, ATP1A2, ATP1B4, CTRL, PLA2G5, CELA3A, PLCB2, ATP1B2, ATP2B1, SLC26A3, KCNMA1, PLA2G2D, PLA2G2A, ATP1B1, AMY2B, PRKCB, TPCN2, PLA2G1B, AMY2A, SLC4A2, ADCY4, PLCB3, ITPR3, ITPR1, ADCY1, SLC12A2, CTRB1, ADCY5, RAB8A, CELA2A, PLA2G2F, PRSS3, BST1, PLCB4, RAP1A, PNLIPRP2, RAB27B, PLA2G10, PLA2G2C, CELA3B, CEL, ATP2B2, ATP1A3, PLA2G2E, GNAQ, CPA3, SCTR, FXYD2, SLC9A1, RAC1, CPA2, CELA2B, ATP2A3, CPA1, RAP1B, ADCY3, PLA2G3, SLC4A4, PRKCA, PNLIP, ATP2A1, ATP2B4, ADCY6, RYR2, CLCA2, RAB3D, CFTR, CLCA4, PRSS2, CPB1, PRSS1, CPB2, ADCY7, TRPC1, KCNQ1, ATP2B3, ATP1A1, PLA2G12A, PLCB1, CCKAR, PNLIPRP1, PRKCG, ATP2A2, RHOA, ATP1B3, CA2, ITPR2, RAB11A, ATP1A4, ADCY9, ADCY8
Column: 41598_2020_58845_MOESM2_ESM.xlsx-Pancreatic_secretion-CHRM3
Caption: Supplementary Dataset 1

Genes (39): TPH1, USH1C, SPTY2D1, TMEM86A, MRGPRX1, CSRP3, LDHAL6A, LDHC, PLEKHA7, C11orf58, HPS5, SAA2, NAV2, MRGPRX2, SAA1, KCNJ11, SAA4, LDHA, TSG101, MYOD1, E2F8, NUCB2, MISFA, MRGPRX3, GTF2H1, IGSF22, PTPN5, PIK3C2A, NCR3LG1, RPS13, SERGEF, SAA2-SAA4, SOX6, KCNC1, MRGPRX4, UEVLD, SAAL1, OTOG, ZDHHC13
Column: 41598_2020_58845_MOESM2_ESM.xlsx-ABCC8_reagion-ABCC8
Caption: Supplementary Dataset 1

Genes (338): FLT4, IFNA21, RXRA, EFNA2, AKT1, PRL, CDKN1A, GNB5, RBL2, PPP2R1A, LAMB2, FGF21, LPAR1, FGF8, GYS1, FGF16, COL9A2, LAMA5, EPOR, GNG2, HSP90AA1, FLT1, PDGFD, PIK3R5, MAP2K1, EIF4E, FGF11, COL2A1, SGK1, IKBKG, PGF, CDK2, PPP2R2D, LAMC3, ITGA7, GNB4, FGF1, BCL2L11, AKT3, FGFR3, LAMC2, THBS2, TCL1B, GNB2, IGF1R, PHLPP1, LPAR6, STK11, SGK2, COL6A3, EIF4E1B, KRAS, IL2RG, ITGA6, IFNA1, CREB3L1, PDGFB, PHLPP2, THBS1, PTK2, EPHA2, HSP90AB1, IL7R, EIF4EBP1, G6PC2, YWHAG, IFNA17, GNGT2, GNG3, FASLG, RPTOR, SOS1, PKN1, GNG10, TSC2, IGF1, FGF23, GNG4, LAMA2, ITGA10, YWHAQ, ITGAV, GNB1, PKN2, CSF3, CSF1R, PPP2R3A, TNC, PPP2R5A, LAMB3, PPP2R2A, CHUK, IFNA10, BCL2, PDGFC, ITGA8, CDKN1B, HGF, OSM, ITGB5, MAPK3, EGFR, CREB1, LAMA4, IFNA7, PDGFRA, LAMA1, THEM4, GRB2, ATF2, AKT2, LAMB4, IL2, IL3RA, TNR, ITGA2B, COL9A1, FGF4, FGF2, RELA, TP53, PPP2CB, IFNA4, PRKAA2, CREB3L2, EFNA1, CDC37, GNG8, RHEB, HRAS, SPP1, RAC1, IFNA6, BCL2L1, IL6, PRLR, IFNAR2, TNN, IFNA13, CCND1, PPP2R2C, PIK3AP1, BAD, EFNA3, GH2, GNG5, MAP2K2, COL4A3, BRCA1, EIF4B, PIK3CA, ITGA2, ITGA9, COL4A1, ITGA1, VWF, ITGB4, CHAD, MAPK1, VEGFB, PPP2R5E, CREB3L4, COL4A5, LPAR5, PIK3R1, EFNA5, PPP2R1B, PRKAA1, FGF10, TLR4, CDK6, GNG12, IFNAR1, CDK4, YWHAB, IL3, NRAS, SGK3, PPP2R5D, CCNE1, IFNA14, PRKCA, IL6R, INS, YWHAZ, FGF20, TSC1, LAMC1, IRS1, PPP2R3C, ITGB6, MYC, ITGA3, CREB3L3, ANGPT4, SOS2, CSF3R, KIT, FGF17, PIK3CG, RPS6, GNG11, CCNE2, RELN, PIK3CD, FGF18, ATF4, GNG7, THBS3, IL4, COL1A1, CREB3, IL2RA, CRTC2, ITGA5, JAK3, TEK, COMP, GYS2, CCND3, CSF1, MYB, EPO, GNGT1, FGF13, COL4A4, MLST8, CSH2, FGF3, FGF7, LPAR3, PPP2R3B, GH1, MCL1, ITGB3, PDGFRB, G6PC3, EIF4E2, VEGFC, PPP2R5C, COL4A2, PDGFA, MTCP1, IFNA16, RAF1, THBS4, GNB3, IFNA5, FN1, FGF6, CASP9, TLR2, FGF9, FGF22, GSK3B, LAMB1, LPAR2, F2R, HSP90B1, EFNA4, LAMA3, COL6A6, NR4A1, PPP2CA, CD19, CHRM2, IFNA2, IFNA8, PIK3CB, FGFR4, NGFR, ANGPT2, LPAR4, NGF, TCL1A, DDIT4, COL6A5, GHR, COL6A2, NFKB1, COL9A3, RPS6KB2, PIK3R2, PKN3, ATF6B, MTOR, PCK1, TNXB, CSH1, CCND2, IL2RB, MDM2, COL1A2, FGFR2, ITGB8, NOS3, GNG13, FGF5, YWHAE, ITGA4, JAK1, CREB5, FGF12, KITLG, RPS6KB1, INSR, IBSP, PDPK1, FGF14, PTEN, FGF19, COL4A6, PPP2R5B, G6PC1, PPP2R2B, KDR, IFNB1, VEGFD, MET, OSMR, FOXO3, JAK2, ANGPT1, SYK, CHRM1, ITGB7, IL7, ITGA11, YWHAH, IKBKB, IL4R, PIK3R3, FGFR1, VEGFA, COL6A1, VTN, PCK2, ITGB1
Column: 41598_2020_58845_MOESM2_ESM.xlsx-PI3K-Akt_signaling_pathway-EGF
Caption: Supplementary Dataset 1

Genes (47): NPY, PRKCQ, ACACB, NFKBIA, IKBKG, PTPN11, IRS2, TNFRSF1B, AKT1, CPT1B, TNFRSF1A, SOCS3, CPT1A, LEPR, PPARGC1A, RXRB, NFKBIB, POMC, RXRA, LEP, STAT3, CAMKK2, AGRP, RORC, TRADD, CD36, MTOR, JAK2, TRAF2, NFKB1, CHUK, IRS1, RELA, IKBKB, G6PC1, MAPK8, SLC2A1, RXRG, ADIPOQ, STK11, IRS4, TNF, CPT1C, NFKBIE, PPARA, PRKAA2, SLC2A4
Column: 41598_2020_58845_MOESM2_ESM.xlsx-Adipocytokine_signaling_pathway-TNF
Caption: Supplementary Dataset 1

Genes (173): ALDH3A2, PIK3CD, AKR1B1, ACOX1, CYB5R2, ACADSB, ADH1C, PYGB, SORD, ADH1A, ATP1A3, PFKFB4, GBA3, HK1, ENOSF1, ATP1A2, NANP, SLC37A4, ATP1A4, CYB5R4, UGDH, ACSL1, RENBP, MPI, GCDH, PGM2L1, ALDOA, G6PC1, MGAM2, AKT2, ACSL6, SLC2A2, ACADM, ALDOB, PFKL, PFKFB1, FCSK, ACADL, CYB5R3, GPI, GMPPA, UAP1, AMY1B, PFKFB3, LCT, PIK3CG, CHIT1, ACSL4, HK3, ACSL3, UGP2, GALK1, SLC5A1, UXS1, FXYD2, ADH6, ACSL5, ADH1B, ATP1B1, CACNA1D, ATP1B4, PFKFB2, SI, ACADS, PMM2, GNPDA1, PIK3CB, CYP4A11, ACADVL, FBP1, ACSBG1, PGM2, AMY2B, GCK, HADHB, PIK3R5, ATP1B2, CPT1C, GMPPB, ATP1A1, FBP2, TAS1R3, KHK, GFPT1, SLC2A5, GLS2, HEXB, PYGM, AMY2A, PMM1, GMDS, PIK3CA, GNE, AGL, GYG2, EHHADH, CMAS, AKT3, TIGAR, HADH, TAS1R2, GYG1, TREH, ACAA1, PGM3, CYB5R5, GLUD2, AMY1A, ECI1, AKT1, ALDH1B1, CYB5R1, TKFC, HEXA, GNAT3, GNPDA2, CPT1B, PIK3R1, ALDOC, ATP1B3, GYS2, ALDH9A1, PFKM, NANS, GALT, ECI2, GFPT2, AKR1B10, ADH5, G6PC2, GNPNAT1, UAP1L1, PRKCB, CPT1A, MGAM, ACAT1, TPI1, GALE, CHIA, HK2, NPL, FPGT, GFUS, ALDH7A1, ADH4, PGM1, ALDH2, PIK3R2, ACAT2, ENPP1, ENPP3, HKDC1, GBE1, ECHS1, GANC, AMDHD2, CYP4A22, PIK3R3, ADH7, ACSBG2, GLS, ACAA2, PLCB2, GYS1, GAA, PYGL, ACOX3, HADHA, CPT2, NAGK, G6PC3, GLUD1, PFKP
Column: 41598_2020_58845_MOESM2_ESM.xlsx-Digesting_Absorbing-AMY1C
Caption: Supplementary Dataset 1

Genes (92): FOXA3, CLPSL1, REG1A, GLP1R, PTF1A, LEFTY1, KCNK16, PM20D1, ONECUT1, SARDH, PPY, FBXW12, SFRP5, PRSS3, GNMT, G6PC2, GPR150, AMY1A, CTRC, SYCN, CELA2B, AMY1C, BHLHA15, GUCA1C, BRSK2, LHB, PLA2G1B, CLPS, SST, SCTR, AQP8, GRPR, RBPJL, CELA3B, CELA1, GATM, STATH, TMEM52, SHISAL2B, CTRL, FFAR1, CHAC1, NEUROD1, CAMK2N2, SCGB2B2, AQP12A, PNLIP, CFC1B, CTRB1, SLC38A5, CPA1, PRSS1, PKHD1, AQP12B, ERP27, CLPSL2, CCKBR, COCH, IL22RA1, KDM5D, AMY2A, SERPINI2, SPAG4, CFTR, KLK1, POMC, GPHA2, CPB1, SLC30A8, CELA3A, SPINK1, GP2, NPHS1, PNLIPRP1, TEX11, SPSB4, PDIA2, ZNF98, TMED6, SLC30A2, KIRREL2, IAPP, GPR119, GCG, EGF, CNPY1, CELA2A, CFC1, AMY2B, CPA2, CEL, INS
Column: 41598_2020_58845_MOESM2_ESM.xlsx-Pancreatic_expression-CTRB2
Caption: Supplementary Dataset 1

Genes (425): CLDN1, LIPC, EVA1A, CYP4A22, KMO, NR0B2, CRHBP, GDF2, LRCOL1, AGT, ADAMTS13, DGAT2, VTN, ART4, ASGR2, HOGA1, F12, SEC14L2, AGXT2, ANGPTL3, SARDH, MT1B, ORM2, CYP2C19, OXT, SLC13A5, FETUB, OTC, DNAJC25, CA5A, GHR, NR1I2, FUOM, FGA, CYP3A4, HAL, C4A, PRAMEF10, CYP4F3, SRD5A2, LRG1, SHBG, XDH, PLG, PIPOX, RTP3, PPP1R1A, SAA2, THPO, DNMT3L, ALDH8A1, C8A, CRP, TF, ETNK2, CYP1A1, PLA2G12B, GAS2, SLC22A7, ASPDH, DMGDH, MOGAT2, ABCB4, C5, ANGPTL8, ADH1C, MASP1, THRSP, SERPINA5, CYP2C18, SLC28A1, AFM, SLCO1B1, RIPPLY1, F9, MTTP, GSTA2, DIO1, F11, SLC22A25, MASP2, AMDHD1, SLC6A12, HAO1, APOC3, CLEC4G, ELFN1, SAA1, PGLYRP2, F2, TMEM82, ACY1, AADAC, ACSM5, UGT1A3, CYP4F2, LECT2, SERPINC1, SLC16A13, APOF, CFHR2, GJB1, ACOT6, A1CF, GLYCTK, TTR, OSGIN1, ACSM1, GNMT, RGN, CPN2, CUX2, PCK2, KLKB1, PRAP1, AGXT, HPR, CYP26A1, FGL1, F5, SEC14L3, CES5A, TTC36, SERPINA11, SULT2A1, CYP1A2, ABCG8, CREB3L3, MPPED1, NEU4, MAT1A, FYB2, SLC17A2, STAB2, DAO, CYP2C8, ITIH1, UGT3A1, GATM, IL1RAP, AKR1C4, CLEC4M, TFR2, GCGR, UPB1, RTN4RL2, ALB, FABP1, ABCC6, ABAT, KHK, ORM1, AADAT, RBP5, RND1, HYAL1, ASPG, ITIH3, CYP3A7, SERPINF2, CLDN14, CYP7A1, PRODH2, SEC14L4, SLC30A10, ACOX2, ABCG5, SAA2-SAA4, ADH4, CPN1, CLEC1B, TRIM55, PANK1, HSD17B6, FGB, CYP2A7, ACMSD, ACSM2B, GPT, FCN3, KCNN2, CPB2, PRG4, HPD, LPA, ANGPTL6, IGFALS, SPP2, UGT2B17, ADRA1A, SLC38A4, HJV, ANGPTL4, UGT2B10, EHHADH, ATF5, ANG, DPYS, FMO3, SLC25A18, C8G, SLC27A2, FGF23, GPLD1, CFB, PROZ, NAT2, F7, CYP2A13, FMO5, SDS, LGSN, HBE1, UGT1A5, RBP4, RIDA, A1BG, HMGCS2, CYP2B6, ITIH4, DEPDC7, GSTA1, ADH6, HRG, NPW, ACOT12, FTCD, UROC1, PROX1, TLCD4, HGD, AFP, KNG1, UGT2B7, CCDC198, SERPINA7, APOH, PAH, SERPINA3, COLEC10, ONECUT1, USH2A, REEP6, AMBP, IL27, BCHE, MAMDC4, SORD, BAAT, PLGLB1, TDO2, SLC2A2, ARID3C, FCN2, SMLR1, SLC25A47, ASS1, PCK1, INHBC, IGSF23, MBL2, CNDP1, AZGP1, FOXA3, XYLB, HAO2, MLXIPL, APOB, APOM, SLC10A1, SLC22A9, GBP7, AKR1D1, HPX, GLTPD2, SLC38A3, C4B, IDO2, SERPINA1, GLOD5, CYP2E1, ADH1A, SLCO1A2, BHMT2, FGG, FST, UGT1A6, PCSK9, NR1H4, TM4SF4, SULT1E1, ABCB11, HNF1A, UGT1A8, HSD11B1, GLDC, ELOVL2, HSD17B13, SPDYC, APOA5, RELN, GLYAT, FGF21, APOA1, RARRES2, ACSM3, CP, GRB14, AHSG, INHBE, PFKFB1, CHRNA4, ETNPPL, C3, TMPRSS6, CLRN3, C2orf72, SLC22A1, ARG1, KLB, APOC4, AGTR1, UGT2A1, CYP2D6, CHST13, AQP9, PON1, C8B, ACSM2A, ABCC2, LIME1, C2, NPC1L1, SLC27A5, TMPRSS9, ALDH6A1, LEAP2, ALDH1L1, SLC7A2, CPS1, CFHR4, CFI, CFHR1, ADH1B, APOC1, SLC22A10, ALDOB, PON3, PNPLA3, CCL16, ITIH2, CYP39A1, TAT, HPN, PLGLB2, SAA4, F13B, G6PC1, CXCL2, PCSK6, TBX15, BHMT, GOLT1A, GC, PZP, PROC, SLCO1B3, TM4SF5, SLC6A1, SLC51A, CYP2J2, HP, HNF4A, TTPA, CBS, CYP3A43, C4BPA, COLEC11, SERPIND1, EPO, CYP2A6, F10, TMT1B, CYP4F11, OIT3, GLS2, HS3ST3B1, CFHR5, AGMO, UGT1A4, APOC2, HABP2, SERPINA10, CFHR3, SERPINA6, SLC25A10, GOLGA6B, C6, IGFBP1, CYP8B1, NR1I3, HAMP, LBP, FBP1, UGT2B4, PKLR, C9, PAQR9, ARSL, CYP2C9, APCS, RDH16, HGFAC, C4BPB, GPR88, GLYATL1, SERPINA4, GYS2, CYP4A11, UGT2B15, CDO1, GCKR, AOX1, VNN1, ASGR1
Column: 41598_2020_58845_MOESM2_ESM.xlsx-Liver_expression-APOA2
Caption: Supplementary Dataset 1

Genes (233): BAZ1B, RNF10, TTLL12, COL18A1, SGF29, GHRHR, ISCA1, BTG2, SLX4IP, KCNH3, FBF1, PLD3, SGTA, LOXL1, FOLR1, PPM1A, MAG, DAAM1, COX7C, CACNA1B, ATR, ASPA, NOM1, WDR36, PHF5A, MYO7B, TTLL6, ADRA2A, NRN1L, PRPF31, SPNS2, MACROD2, MIER1, FANCL, EPB41L4A, RILPL1, H1-10, BHLHE40, HYAL3, DUSP4, ATP5MK, ABCA7, EMC10, LIPN, BRPF3, REPIN1, ENC1, ACER1, CABP1, LBP, ACAP1, FBXO11, GIMAP6, IPO11, EXOC4, CCDC120, MRPS25, TULP3, TMT1B, AP3S1, EVL, RINT1, H1-8, DNAJC5G, CCDC57, PRPF6, IVD, CACNA2D3, HIBADH, DNAJA4, CENPE, VSIG4, CARMIL2, BACH1, RETREG3, SPTSSA, PARVB, MTF1, TSG101, EPGN, CAND2, ATP5MC2, GYS2, SVEP1, JUP, NACAD, NRXN1, STX18, EIF2B5, DNAJC8, NRSN1, FUS, CAST, IRF8, RIN3, GNAO1, SPTSSB, NAGK, SNX15, HSD17B1, ELMOD1, USP47, VEZT, KCNJ11, ASXL1, TBX22, ITGA8, AGPAT4, PROKR1, FOXI2, VWA8, IL18RAP, CYB561, CALHM1, SRP9, HSF2BP, ANKIB1, PRKAA2, PGAM5, SLC20A2, TARDBP, NOL8, GALNT18, LEPR, CXCL9, TNFAIP1, STRN3, YDJC, ADAD1, ACSL5, SORBS2, CYP27B1, KNTC1, NEK11, ATRIP, PPP5C, ELMO1, GRB7, DNAJB7, CBX6, GBX1, AVP, ANKRD11, SH3TC2, ZGPAT, ADORA2B, VEGFB, GMDS, RNF183, METTL16, DNASE1L2, HSF2, CASP4, PPP1R35, MTSS2, GOLGA3, NSD3, MAPKAPK2, ATP5MG, MPZ, MED11, CDC20, CDC34, C1QTNF5, CPE, DHX30, OSM, SLC8B1, SMS, MAP3K1, IZUMO1R, CXCR2, AP4E1, NCOA1, CHN1, ADAMTS19, TFAP4, BBS5, KIF1B, BZW2, HAAO, SLC46A1, ITCH, NEMF, SETD5, IQCE, SQSTM1, EFNA5, DNAJC19, STX19, TMEM79, TTC28, SNX22, GSK3A, CLPP, AVPI1, CYB561A3, GC, C1QA, OCSTAMP, VMP1, HOOK3, GNA11, CINP, NPM3, NCALD, RAD21L1, ALG2, APOE, DYNLRB2, ZNF219, RCC2, REXO2, TSPAN18, VTI1A, RXFP4, NRCAM, CD300E, CNBD1, CORO6, USH1C, MRPL51, PPP6C, AGPAT1, NOTCH3, GRHL3, MCU, STK36, DBN1, VCPKMT, NEURL2, KLF9, SLC24A5
Column: 41598_2020_58845_MOESM2_ESM.xlsx-IMPC_Abnormal_Glucose-CYP17A1
Caption: Supplementary Dataset 1

Genes (116): TTLL10, FPR1, KISS1R, MBD6, PANX3, POP4, DMAP1, BACH2, IVL, USH1C, SH3PXD2A, CILK1, LAMA4, TMEM119, PDK1, CASKIN1, HAAO, TAAR2, ELK1, ANKS1B, NEGR1, DUOXA2, EMX1, TMEM248, UNC119B, MTURN, NHERF4, EPHA6, SLC75A1, NAAA, CALHM1, RAB3IP, AMIGO3, TMC6, GPR63, AGAP1, AOC1, CDK19, TNFSF10, UNC13B, FKBP5, SSBP2, TFEC, MACROD2, CDKN1A, TRAM2, CXCL3, APBB2, CHN1, STX16, GATM, GALNT18, GPX1, OSM, FOXI2, BNIP2, THPO, FCER1G, MTSS2, MID2, BAIAP2, CASKIN2, THBS1, DIXDC1, JAZF1, PPBP, DMP1, POPDC1, FBF1, KRTAP17-1, HSPB3, SLC7A13, WNT10A, SLC3A1, PELI1, KRT9, RALGAPB, RSPO1, SNPH, ACBD5, APOM, LRRCC1, GKN1, VTI1A, CYBA, CERT1, AFAP1L2, SOCS1, EOGT, GPT, KLF9, PROM2, CLDN19, SCX, CKB, DNASE1L2, KLF14, PLS3, CFAP69, PLCB2, HMX2, TMEM106B, GOLGA7, STX19, AP4E1, CBX6, DPM3, FADS1, EPGN, CCL26, HERPUD2, CRTC3, SIK1, CYP27A1, HSPA5, PRKAB1
Column: 41598_2020_58845_MOESM2_ESM.xlsx-IMPC_Abnormal_Insulin-WNT11
Caption: Supplementary Dataset 1

Paper: PMC7005888 (part 2 of 2)
